Paper: PMC8108508
Source: Rummagene, which extracts columns of genes from supplementary tables. Genes are given as human symbols even where the study used another organism, and not in the table's order.

Column: mbc-32-690.nxml--Gene
Caption: of S152D-Med17 (Figure 7H). Of these, eight are directly involved in innate immunity responses (**Table 1**)  Common elements in S152D-Med17– and Prkciflox/flox x Vill-CRE–induced transcriptsCBR3CEMIPDDX60GPRIN3HOXB8IFI44LKITPCSK1SGK2SLC5A8TMEM173CCL5
Genes (12): STING1 CBR3 SLC5A8 KIT DDX60 CCL5 GPRIN3 HOXB8 CEMIP IFI44L PCSK1 SGK2
